Paper: PMC8250252 (part 3 of 9)
Gene lists read by software from the paper's tables and supplementary files (Rummagene). Names were converted to human gene symbols, whatever the organism studied; row order is not kept.

Column: PMIC-21-2000279-s005.xlsx-List_of_DAPs-Unnamed_22
Genes (864): AARS1, AASDHPPT, AATF, ABCC2, ABCF1, ACACA, ACIN1, ADAR, ADD1, ADD2, AEBP2, AGFG1, AHCTF1, AHNAK, AHNAK2, AKAP1, AKAP11, AKAP12, AKAP13, AKAP8, AKIRIN2, AKR1C3, AKT1, AKT1S1, AKT2, AKT3, ALDOA, AMOT, AMOTL1, ANAPC1, ANKRD11, ANKRD17, ANLN, APC, ARAF, ARFGEF2, ARHGAP1, ARHGAP21, ARHGAP5, ARHGEF1, ARHGEF11, ARHGEF12, ARHGEF17, ARHGEF2, ARID2, ARID3A, ARID4A, ARK2N, ASAP1, ASF1A, ATAD2, ATAD2B, ATG16L1, ATG2B, ATG9A, ATN1, ATP13A1, ATP2B1, ATRX, ATXN10, ATXN2, ATXN2L, BACC1, BAG3, BAHD1, BAIAP2, BAIAP2L1, BASP1, BAZ1B, BAZ2A, BCL10, BCL11A, BCL2L13, BCL7B, BCL7C, BCL9L, BCLAF1, BCOR, BET1, BOD1L1, BPTF, BRCA1, BRIP1, BUB1, BUD13, C19orf33, C1orf35, C2CD5, CAAP1, CACTIN, CAMSAP1, CAMSAP2, CAMTA2, CANX, CAP2, CARHSP1, CARMIL1, CASC3, CASZ1, CAV2, CAVIN2, CBY1, CCAR2, CCDC137, CCDC6, CCDC88A, CCND2, CCNK, CCNL1, CCNYL1, CCP110, CD2AP, CD99L2, CDC23, CDC27, CDC42BPA, CDC42BPB, CDC42EP1, CDC42EP4, CDCA2, CDCA3, CDCA7L, CDK12, CDK13, CENPA, CENPF, CENPV, CEP131, CEP170, CEP41, CEP43, CEP95, CFL1, CHAF1A, CHAMP1, CHD1, CHD4, CHD7, CHD8, CHD9, CIC, CLASP1, CLASP2, CLASRP, CLINT1, CLN6, CMTR1, CNOT12, CNOT2, CNOT4, COG1, COPA, CREBBP, CSNK1E, CSRP1, CTNND1, CTPS1, CTR9, CTTN, CTTNBP2NL, CUX1, DACH1, DAPK3, DBN1, DBNL, DCAF6, DCLRE1A, DCP1B, DCTN1, DCTN2, DDB2, DDHD1, DDX10, DDX20, DDX3X, DDX41, DDX47, DENND4C, DHX8, DHX9, DIDO1, DLG1, DLGAP4, DLGAP5, DNAJB1, DNAJC17, DNAJC2, DNM1, DNMT1, DNMT3B, DNPEP, DOCK5, DOCK7, DROSHA, DTL, DVL3, DYNC1I2, DYNC1LI1, EDC4, EEF1B2, EEF2K, EEPD1, EGFR, EHBP1, EHMT2, EIF3A, EIF3B, EIF4B, EIF4EBP1, EIF4ENIF1, EIF5B, EML4, ENAH, ENSA, EP300, EPB41, EPB41L1, EPB41L2, EPB41L3, EPHA2, EPN2, EPRS1, EPS8L2, ERBIN, ERCC5, ERCC6L, ERF, ESCO2, ESYT2, ETV3, EZH2, F11R, FAM171A1, FAM234B, FASN, FBRSL1, FGD1, FIP1L1, FKBP15, FKBP5, FLNA, FLNB, FLVCR1, FOXO1, FUBP1, FUNDC2, FXR1, FYTTD1, FZR1, GBF1, GCC1, GEMIN5, GEMIN6, GIT1, GJA1, GOLGA2, GOLGA4, GORASP2, GPHN, GPKOW, GPRC5A, GPRIN1, GRIPAP1, GSE1, GSPT1, GTF2F1, GTF3C2, GTPBP1, GYS1, HDAC1, HDAC2, HDAC7, HDGF, HDGFL2, HEATR6, HECTD1, HECW2, HERC1, HERC2, HEXIM1, HEXIM2, HEY1, HID1, HMGA1, HMGA2, HMGN3, HNRNPA3, HNRNPC, HNRNPDL, HNRNPUL2, HOMER3, HP1BP3, HSP90B1, HSPA4, HSPB1, HSPBP1, HSPH1, HTATSF1, HTT, HUWE1, ICE1, IGF2R, ILF3, INCENP, INF2, INTS13, INTS3, INTS6, IRF2BP1, IRF2BP2, IRF2BPL, IRS4, ITPRID2, IVNS1ABP, IWS1, JMJD1C, JPT1, JUN, JUNB, KANSL1L, KAT6A, KCTD12, KCTD15, KDM1A, KDM5A, KDM5C, KHSRP, KIAA0930, KIAA1549L, KIAA1671, KIDINS220, KIF13A, KIF23, KIF4A, KLC1, KLC2, KLC4, KMT2A, KMT2B, KMT2D, KPNA2, KPNA3, KRR1, KRT18, KRT8, KTN1, LARP1, LARP4B, LARP7, LAS1L, LCOR, LIMA1, LIMCH1, LIMD1, LMNA, LMNB1, LMO7, LRRC47, LRRFIP1, LSM14A, LSR, LUC7L2, LUC7L3, M6PR, MACF1, MAEL, MAGI3, MAP1B, MAP1S, MAP2K2, MAP2K4, MAP3K20, MAP3K4, MAP4, MAP7, MAP7D1, MAPK1, MAPK8, MAPT, MARCKS, MARCKSL1, MARF1, MARK1, MARK3, MATR3, MCM2, MCM3, MCM3AP, MCM4, MCRIP1, MCRS1, MDC1, MDN1, MECOM, MED1, MED26, METTL16, MGA, MGME1, MIA2, MICAL3, MICALL1, MID1, MIER1, MIGA2, MIS18BP1, MISP, MKI67, MLPH, MMACHC, MON1B, MORC2, MOV10, MPDZ, MPHOSPH8, MPRIP, MRTFB, MSANTD2, MTA1, MTOR, MTUS1, MTX3, MVP, MYBBP1A, MYC, MYCBP2, MYH14, MYL6, MYO1E, NASP, NBEA, NBEAL2, NCAM1, NCAPD2, NCAPG, NCAPH, NCBP1, NCK1, NCOA2, NCOA5, NCOR1, NDRG1, NDRG3, NEFM, NEK9, NELFA, NELFE, NF1, NFATC2IP, NFIC, NHERF1, NIBAN2, NMD3, NOC2L, NOP2, NOP56, NRBP1, NRDC, NSMCE3, NSMCE4A, NUCKS1, NUFIP2, NUMA1, NUMB, NUP153, NUP188, NUP214, NUP35, NUP50, NUP88, NUP98, OBI1, OGA, OGFR, OSBP2, OSBPL11, OSBPL3, OTUB1, OTUD4, PABIR1, PABIR2, PACS1, PACS2, PACSIN3, PAFAH1B2, PAGR1, PAK1, PAK2, PALLD, PANK2, PAPOLA, PARD3, PARVA, PARVB, PATJ, PCDH9, PCF11, PCM1, PCYT1A, PDCD4, PDE4D, PDS5B, PEA15, PELP1, PEX14, PGRMC2, PHACTR2, PHF2, PHF3, PHIP, PHKA1, PI4K2A, PIAS1, PIKFYVE, PITPNC1, PJA1, PJA2, PLA2G4A, PLCB3, PLCG1, PLEC, PLEKHA3, PLEKHF2, PLEKHG3, PLEKHM1, PNKP, PNN, PNO1, POLA2, POLR1F, POLR1G, POLR3C, PPFIA1, PPIG, PPIH, PPIP5K2, PPM1G, PPP1R12A, PPP1R12C, PPP1R13L, PPP1R14A, PPP1R15B, PPP1R18, PPP1R7, PPP1R9A, PPP1R9B, PPP4R3A, PPP6R1, PRAG1, PRDM2, PRKAA1, PRKCB, PRKD1, PRKD2, PRKDC, PROSER2, PRP4K, PRPF38B, PRPF40A, PRRC2A, PRRC2B, PSIP1, PSMA5, PSMD1, PSMD11, PSMF1, PSPC1, PTGES3, PTK2, PTMA, PTPN11, PTPN12, PTPN2, PTPN3, PTPRU, PUS1, PVR, PWP1, PWWP2A, PXN, QSER1, RAB11FIP1, RAB11FIP5, RAB3GAP1, RAB3GAP2, RABEP1, RABGAP1, RAD21, RAD23A, RAD23B, RAD54L2, RAD9A, RALBP1, RALY, RANBP1, RANBP2, RAPGEF2, RASAL2, RASEF, RASGRP3, RAVER1, RB1CC1, RBBP6, RBFOX2, RBM10, RBM27, RBM34, RBM39, RBM6, RBM7, RBMXL1, RECQL5, REEP3, REPS1, RER1, RETREG3, RFC1, RFX7, RHBDF2, RICTOR, RIF1, RIOK2, RLIM, RMDN3, RNF20, RNF214, ROCK1, RPAP3, RPL30, RPL34, RPL37, RPRD2, RPS17, RPS20, RPS6, RPS6KA1, RPS6KA3, RPS6KA4, RREB1, RRP1B, RTN4, SAFB, SAFB2, SALL1, SAP30L, SCAF1, SCAF11, SCAMP2, SCAMP3, SCML2, SCNM1, SCRIB, SEC16A, SEC22B, SEC31A, SEC61B, SEC62, SEMA6A, SERBP1, SET, SETD2, SF3A3, SF3B1, SF3B2, SFMBT1, SFPQ, SFSWAP, SFT2D1, SGTA, SGTB, SH2D4A, SH3BP2, SH3BP4, SHANK2, SHTN1, SIN3A, SIRT1, SKA3, SLAIN2, SLC16A1, SLC20A2, SLC30A6, SLC35B2, SLC4A2, SLC9A1, SLK, SLX4, SMAD1, SMAD5, SMARCA4, SMARCA5, SMARCAD1, SMARCC1, SMARCC2, SMC3, SMG1, SMG8, SMG9, SMTN, SNRNP70, SNX1, SNX2, SON, SORCS2, SOS1, SOX9, SP100, SPAG9, SPECC1, SPECC1L, SPEN, SPINDOC, SPTBN1, SQSTM1, SRA1, SRCAP, SRRM1, SRRM2, SRSF2, SSR3, ST13, STAT1, STK24, STK3, STX12, STX1A, SUDS3, SUGT1, SUPT6H, SUV39H2, SYNM, SYTL4, SZRD1, SZT2, TACC2, TAF15, TAF6L, TAF9B, TAGLN2, TANC2, TAOK3, TBC1D10B, TBC1D2B, TBC1D4, TBC1D5, TBX2, TCEAL3, TCF20, TCOF1, TERF1, TERF2, TET2, TEX2, TFPT, THRAP3, TICRR, TJP1, TJP2, TLE3, TLE4, TLK2, TMEM131, TMEM214, TMEM230, TMEM45A, TMEM63B, TMF1, TMPO, TMX4, TNIK, TNIP1, TNRC6B, TNS3, TOE1, TOGARAM1, TOM1, TOMM22, TONSL, TOP1, TOP2A, TOP2B, TOR1AIP1, TP53BP1, TPR, TRAPPC10, TRIM16, TRIM28, TRIM47, TRIP12, TRRAP, TSC2, TSLIG2, TTC28, TXLNA, TXLNG, UBAP2L, UBE2E3, UBE2O, UBE4B, UBQLN1, UBR4, UIMC1, ULK1, UNC45A, UPF3B, URI1, USP1, USP15, USP16, USP24, USP36, USP8, UTP14A, VAPB, VCPIP1, VIM, VPS13D, VPS35, WAC, WASF2, WBP11, WDR43, WDR62, WIZ, WNK1, XRCC6, XRN2, YAF2, YAP1, YBX1, YBX3, YEATS2, YTHDC2, YTHDF1, ZBTB10, ZC3H11A, ZC3H13, ZC3H14, ZC3H18, ZC3H4, ZC3H7B, ZC3HC1, ZFC3H1, ZHX3, ZKSCAN8, ZMYM2, ZMYM4, ZMYND8, ZNF185, ZNF281, ZNF316, ZNF318, ZNF326, ZNF513, ZNF521, ZNF609, ZNF629, ZNF655, ZNF703, ZNF768, ZRANB2, ZWILCH, ZYX, ZZEF1

Column: PMIC-21-2000279-s005.xlsx-List_of_DAPs-Unnamed_23
Genes (653): AAK1, ABCB1, ABCC3, ABCC5, ABCF1, ABI1, ABI2, ABL1, ABLIM1, ABR, ACACA, ACAP2, ACAT1, ACIN1, ACLY, ACSS2, ACTB, ACTN1, ACTR8, ADD1, ADD3, ADGRG6, ADNP, AFDN, AFF4, AHCTF1, AHNAK, AKAP11, AKAP12, AKAP13, AKTIP, ANKLE2, ANKRD13D, ANKRD17, ANLN, AP3D1, APC, API5, ARFGEF2, ARHGAP1, ARHGAP29, ARHGAP5, ARHGEF17, ARHGEF2, ARHGEF28, ARHGEF39, ARL6IP6, ARLN, ARPC5L, ARRB1, ATAD2, ATP10D, ATRX, ATXN2, BACC1, BAG3, BAIAP2, BAZ1B, BCKDHA, BCL2L12, BCL9, BCLAF1, BCLAF3, BET1, BICC1, BICD2, BIN1, BLOC1S3, BLTP1, BMPR2, BMS1, BRD2, BRD4, BRPF1, BUD13, C1orf52, CALD1, CAMSAP1, CAMSAP2, CAP1, CARMIL1, CAST, CAV1, CBFB, CBX3, CBX5, CCAR2, CCDC61, CCNL1, CCNYL1, CD276, CD2AP, CDK11A, CDK11B, CDK12, CDK13, CDK14, CDK16, CDK17, CDK18, CDK2, CDK3, CDK5RAP2, CDK7, CDYL, CEBPZ, CENPA, CENPF, CEP170, CEP43, CFDP1, CHAF1A, CHAMP1, CHCHD6, CHD1, CHD2, CHD4, CHD8, CHERP, CHORDC1, CIAPIN1, CIP2A, CKB, CLINT1, CLIP2, CLK4, CLTC, CNNM3, CNOT12, COBLL1, CPD, CPNE3, CTNNAL1, CTNNB1, CTNND1, CTR9, CTTN, CWC25, CYB5B, DAB2IP, DCAF6, DCLK1, DDX1, DDX10, DDX23, DDX39B, DDX5, DEK, DIDO1, DIS3L2, DKC1, DLG5, DLGAP4, DMWD, DNAJC19, DNM1L, DOCK10, DOCK5, DOCK7, DOT1L, DPYSL2, DROSHA, DST, DYNC1LI1, EAPP, EBAG9, EEF1D, EFHD2, EHBP1, EIF2B4, EIF3C, EIF3CL, EIF4B, EIF4G1, EIF4G2, EIF4G3, EIF5, EIF5B, ELOA, EMD, ENO1, ENOX2, EPB41, EPB41L1, EPB41L2, EPB41L3, EPB41L4A, EPB41L5, EPN2, EPS15, EPS15L1, EPS8L2, ERC1, ERCC6, ESF1, EZH2, FBL, FBXL20, FKBP15, FKBP3, FLNA, FLNB, FLNC, FNBP1L, FOXK1, FRA10AC1, FRMD6, FRYL, FYTTD1, GAB1, GAPDH, GATAD2B, GBF1, GGA3, GIGYF1, GIGYF2, GIT1, GLYR1, GPATCH8, GPI, GPRIN1, GRAMD1B, GTF2I, GTF3C1, H1-4, H2AC11, H2AC14, H2AX, HAUS6, HDAC2, HDAC7, HDGF, HDGFL2, HECTD1, HIRIP3, HJURP, HMGA1, HMGCS1, HMGXB4, HNF1B, HNRNPA2B1, HNRNPDL, HNRNPH1, HNRNPK, HNRNPM, HPS5, HSPA4, HSPA8, HSPB1, HTATSF1, HTT, IGF2BP3, ILF3, IMMT, IMPDH2, IREB2, ISCU, ITPRID2, ITSN2, IWS1, JPH1, JUNB, JUP, KANK2, KANSL1, KAT7, KATNA1, KDM5A, KDM5C, KIAA1217, KIF1A, KIF1C, KIF23, KLC2, KLC3, KLC4, KMT2A, LARP1, LARP4, LARP7, LATS1, LAYN, LEMD2, LEO1, LGALS1, LIG1, LIMA1, LIMD2, LLGL2, LMNA, LMNB2, LMO7, LRCH4, LRWD1, LSM14A, LSR, LYSMD2, MACF1, MACROH2A1, MAD1L1, MAGED2, MAP1B, MAP1S, MAP2K2, MAP3K2, MAP3K7, MAP7, MAP7D1, MAP7D3, MAPKAP1, MARCKS, MARK2, MAST2, MASTL, MATR3, MBD1, MCM3, MCM4, MCM6, MDN1, MED15, MELK, MEPCE, MFAP1, MICAL3, MICALL1, MKI67, MLF1, MLF2, MORC2, MPHOSPH10, MPHOSPH8, MPRIP, MRE11, MRPS31, MRTFA, MRTFB, MSANTD2, MSH6, MTDH, MTFR1L, MTMR10, MTSS2, MYO18A, MZT2A, MZT2B, NAA38, NAPRT, NAV3, NBAS, NBN, NCAPH2, NCBP3, NCK1, NCKAP5L, NCKIPSD, NCOA5, NCOR1, NCOR2, NF1, NF2, NFATC2IP, NHSL3, NKTR, NMD3, NOL8, NOLC1, NOP14, NOP56, NOP58, NOPCHAP1, NPM1, NSRP1, NSUN2, NUCKS1, NUF2, NUFIP2, NUMB, NUMBL, NUP153, NUP35, OSBPL3, OTUD4, PABIR1, PAGR1, PALM, PALS1, PAPOLA, PARVA, PATJ, PBRM1, PCBP1, PCF11, PCM1, PDCL3, PDHA2, PDLIM7, PDS5B, PDZD8, PEA15, PEAK1, PFKFB2, PFKP, PGM1, PHACTR2, PHACTR4, PHF3, PHIP, PHKA1, PHLDB1, PHLDB2, PIEZO1, PKD2, PKMYT1, PKN2, PKP4, PLCB3, PLEC, PLEKHA1, PLEKHA2, PLEKHA7, PLEKHF2, PLEKHG2, PLEKHG3, PML, PNISR, PNKP, PNN, POLA1, POLDIP2, POU2F1, PPHLN1, PPIG, PPIP5K2, PPP1R12A, PPP6R1, PRCC, PRICKLE2, PRKAR2B, PRP4K, PRPF38B, PRPF4, PRPSAP1, PRRC2C, PSIP1, PTBP3, PTK2B, PTK7, PTPN14, PTPN2, PTPN21, PTTG1, QARS1, RAB11FIP1, RABL6, RAD18, RALBP1, RALGAPA2, RALGPS2, RALY, RANBP2, RANBP3, RASA4, RASA4B, RB1, RB1CC1, RBM10, RBM12B, RBM15, RBM15B, RBM17, RBM39, REEP3, REEP4, REPS1, RFC1, RFTN1, RGS3, RHPN2, RIC8A, RIF1, RILP, RNF169, RPL18A, RPL27A, RPRD2, RPS10, RPS11, RPS14, RPS3, RPS6KB1, RREB1, RRM2, RRP8, RSF1, RSRC2, RUNX1, SACK1H, SAFB, SAMHD1, SAP130, SCAF1, SCAF11, SCEL, SCML2, SCRIB, SEC16A, SF3B1, SGPP1, SH3KBP1, SHROOM3, SIPA1L1, SLAIN2, SLC26A6, SLC35B2, SLC38A10, SLC39A7, SLC4A4, SLC4A7, SLC9A1, SLIRP, SLTM, SLU7, SMARCA4, SMARCC1, SMARCC2, SNIP1, SNTB2, SNX2, SON, SOS1, SPAG9, SPDL1, SPEG, SPIRE1, SPP1, SPTAN1, SPTBN1, SQSTM1, SRRM1, SRRM2, SRRT, SRSF1, SRSF10, SRSF11, SRSF12, SRSF2, SRSF3, SRSF6, SRSF7, SRSF9, SSRP1, STARD13, STBD1, STK10, STK11IP, STK3, STMN1, STRN3, STT3B, STX4, SUGP1, SYDE2, SYMPK, SYNE2, SYNPO, SZRD1, TACC2, TARS1, TBC1D15, TBC1D9B, TCOF1, TFDP1, TGS1, THOC2, THOC5, THRAP3, THUMPD1, TJAP1, TJP2, TLN1, TMCC1, TMEM131, TMF1, TMPO, TNS2, TOMM34, TONSL, TOP2A, TOP2B, TP53BP1, TP53BP2, TP53I11, TPD52L2, TPM1, TPR, TRA2A, TRA2B, TRAFD1, TRIM11, TRIM25, TSLIG2, TTBK1, TTC7A, U2AF2, U2SURP, UBAC1, UBAP2L, UBR4, UFD1, UIMC1, UNK, USP20, USP9X, USP9Y, UTP3, VCL, VCP, VDAC1, VDAC2, VIM, VRK3, WAPL, WASHC2A, WASHC2C, WBP1L, WDR11, WDR46, WDR55, WDR7, WDR75, WDR77, XPC, XRCC1, XRN2, YAP1, YRDC, YTHDC1, ZBTB21, ZC3H13, ZC3H18, ZC3H4, ZC3HC1, ZCCHC8, ZDHHC5, ZMYND8, ZNF106, ZNF318, ZNF609, ZNF638, ZNHIT6, ZSCAN29, ZZZ3

Column: PMIC-21-2000279-s005.xlsx-List_of_DAPs-Unnamed_24
Genes (619): AATF, ABCC3, ABCF1, ABI1, ABLIM1, ACD, ACIN1, ADD3, ADGRF5, ADRB1, ADSL, AFDN, AHCTF1, AKAP13, AKAP8L, AKT1S1, ALG3, ALPK3, ALS2, ANK3, APC, API5, ARAF, ARFGEF2, ARHGAP12, ARHGAP24, ARHGEF11, ARHGEF26, ARID3A, ARK2N, ARVCF, ASAP1, ATAT1, ATF2, ATG9A, ATN1, ATP7A, ATRX, ATXN1, ATXN2, AXIN1, BAG3, BAIAP2L1, BAZ1B, BAZ2A, BCKDHA, BCL3, BCL7B, BCL7C, BCL9L, BCLAF1, BCR, BLOC1S3, BLTP1, BMS1, BOD1L1, BRD1, BRD3, BRWD3, BUD13, C11orf96, C1orf116, C2CD5, C9orf78, CACTIN, CAMK2D, CAMK2G, CAMKK2, CARHSP1, CASC3, CASKIN2, CBX3, CBX5, CCAR1, CCDC12, CCDC6, CCDC86, CCNK, CCNT2, CD2AP, CDC23, CDC42BPA, CDC7, CDK11B, CDK12, CDK13, CDKN2AIP, CDS1, CENPU, CEP170, CEP170B, CEP55, CGN, CGNL1, CHAMP1, CHD1, CHD2, CHD4, CHERP, CHFR, CHRAC1, CIC, CIRBP, CIRSR, CLASP1, CLASRP, CLDN18, CLDN7, CLDN9, CLIP1, CNKSR1, CNNM3, COBLL1, COIL, CPD, CPSF2, CPSF4, CRACD, CTNND1, CTPS1, CTPS2, CTR9, CTU2, CUX1, CWC25, CXADR, DAPK1, DBNL, DCAF5, DCAF6, DCLK1, DCP1B, DDX10, DDX17, DDX21, DDX3X, DDX41, DDX46, DEK, DENND4C, DHX16, DHX9, DIDO1, DKC1, DMAP1, DNAJB2, DNMT1, DNTTIP2, DOCK6, DPM1, DPYSL2, DSP, DTD1, DTL, DVL1, DVL3, DYNC1I2, DYRK1A, EAF1, EAPP, EDC3, EDC4, EEF2, EGFR, EIF2AK3, EIF2S2, EIF4B, EIF4G1, EIF5B, ENAH, ENSA, EP300, EPB41L4A, EPS15L1, EPS8, EPS8L2, ERBB2, ERC1, ESF1, ESYT2, ETV6, EXOC1, EZR, F11R, FAM219A, FAM53C, FARP1, FKBP15, FNBP1L, FNBP4, FOXK1, FOXK2, FRMD8, FRY, FXR1, GATAD2B, GBF1, GIGYF2, GIT1, GLCCI1, GNL1, GORASP2, GPATCH4, GPATCH8, GPR39, GPRC5C, GRIPAP1, GTF2F1, GTPBP1, GYS1, H1-4, H1-5, H2AX, HDAC2, HDGF, HDGFL2, HECTD1, HIGD1A, HIRA, HIRIP3, HMGA1, HMGA2, HNRNPA0, HNRNPA1, HNRNPA3, HNRNPC, HNRNPD, HNRNPLL, HPS5, HSF1, HSPB1, HTATSF1, HUWE1, IGF2BP3, IGF2R, IL1RAP, ILF2, INCENP, INO80, INTS3, IRF2BPL, IRS1, IRS2, ITPRID2, IVNS1ABP, IWS1, JMJD1C, JPH1, KAT7, KAT8, KDF1, KDM2A, KDM2B, KDM4A, KDM6A, KIAA0232, KIAA0753, KLF12, KLF3, KLHDC4, KLRG2, KMT2A, KMT2B, KRI1, KRT18, L3MBTL3, LARP1, LARP4B, LARP7, LDB1, LEMD2, LEMD3, LEO1, LIG3, LMNA, LMNB1, LMNB2, LMO7, LRATD2, LRP2, LSM14A, LSR, LUC7L2, MACF1, MAGI3, MAP1S, MAP2, MAP7D1, MARVELD2, MAST3, MAST4, MATR3, MAX, MBD1, MCM3, MCM3AP, MCOLN1, MCRIP1, MCRIP2, MDC1, MED1, MEPCE, METTL16, MEX3C, MFAP1, MISP, MLPH, MLXIP, MORC2, MPHOSPH10, MPP2, MPP7, MRE11, MSH6, MTSS2, MTUS1, MYH10, MYL12A, MYO18A, NBEAL2, NCBP3, NECTIN1, NELFE, NFIB, NHSL3, NIBAN2, NIPBL, NKAP, NKTR, NOC2L, NOL8, NOLC1, NOP56, NOSIP, NPY5R, NSMCE4A, NSRP1, NSUN2, NUCKS1, NUCLEOLIN, NUDT5, NUMA1, NUP188, NUP214, NUP98, OCLN, OSBP, OSBPL11, OSBPL8, OVOL2, PA2G4, PABIR2, PACS1, PAF1, PAK2, PAK6, PALLD, PARVA, PBRM1, PBXIP1, PCDH1, PCF11, PCM1, PCNX3, PCYT1A, PDAP1, PDCL, PDE3B, PDE4B, PDHA1, PDLIM2, PDS5A, PDS5B, PDXDC1, PDZD8, PFKFB2, PGRMC1, PHACTR4, PHC2, PHF12, PHF2, PHIP, PHKB, PHLDB1, PHRF1, PIAS1, PKP2, PKP3, PKP4, PLEC, PLEKHA7, PLEKHF2, PLEKHG3, PML, PNISR, PNN, POLR3C, POM121, POM121C, PPFIA1, PPFIBP2, PPHLN1, PPIG, PPME1, PPP1R11, PPP1R12A, PPP1R3D, PPP1R7, PPP2R5A, PPP2R5D, PPP4R3A, PRCC, PRKAR1B, PRKAR2A, PRKCD, PRKCI, PRKD2, PRKD3, PRKDC, PRP4K, PRPF38A, PRPF38B, PRPF40A, PRR12, PRRC2A, PRRC2C, PSD3, PSEN1, PSMD1, PTMA, PTPN12, PTPN21, PUM2, PURB, RABEP1, RAI1, RAI14, RALGAPA1, RALY, RANBP3, RAPH1, RBBP6, RBM12, RBM12B, RBM14, RBM15, RCC2, REEP4, RELCH, REPS1, RERE, RETREG3, RFTN1, RIOK1, RMDN3, RNASEH1, RNF113A, RNF139, RNPS1, ROCK1, RPL23, RPLP1, RPS27L, RPS6, RPS6KB1, RRAGC, RRBP1, RRP8, RSF1, RSL1D1, RSRC2, RTN4, S100A11, SACK1H, SAFB, SAFB2, SAMHD1, SCAF1, SCAF11, SCAP, SCRIB, SEC16A, SEC62, SECISBP2L, SENP3, SEPTIN7, SEPTIN9, SETD1A, SETD2, SF3B1, SFMBT1, SFSWAP, SH3BP1, SH3BP5L, SHKBP1, SHROOM3, SIPA1L1, SLC2A13, SLC39A7, SLC4A4, SLC4A7, SLC9A1, SLIRP, SLTM, SMARCA2, SMARCA4, SMCR8, SMN1, SNRNP200, SNRNP27, SNX24, SON, SORT1, SOS1, SP1, SP100, SPEN, SPTBN1, SRCAP, SRPK1, SRPK2, SRRM1, SRRM2, SRSF1, SRSF10, SRSF11, SRSF12, SRSF2, SRSF3, SRSF5, SRSF6, SRSF7, SRSF9, SSH3, SSRP1, STAG1, STAG2, STK26, STMN1, STT3B, SUB1, SUV39H2, SVIL, SYNJ1, TACC2, TAF6, TASOR, TBC1D10A, TBC1D10B, TBC1D4, TBC1D9B, TCEA1, TCEAL3, TCF20, TCOF1, TERF1, TEX2, TFPT, THRAP3, TJP1, TJP2, TJP3, TLE3, TLK2, TMEM154, TMPO, TNIK, TNRC18, TOMM70, TOP2A, TOP2B, TOR1AIP1, TP53BP1, TPD52, TPD52L2, TPI1, TRA2A, TRA2B, TRAFD1, TRIP12, TRPC6, TTC14, U2SURP, UBA1, UBE2E2, UBE2E3, UBE4B, UIMC1, UNK, UVSSA, VIPAS39, VPS13D, VPS51, WAC, WAPL, WASL, WDR75, WNK1, XRN2, YBX1, YTHDC1, ZBTB21, ZBTB37, ZBTB48, ZC3H13, ZC3H18, ZC3H4, ZC3HAV1, ZC3HC1, ZDHHC5, ZHX1, ZMYND8, ZNF318, ZNF362, ZNF446, ZNF609, ZNF638, ZNF687, ZRANB2

Column: PMIC-21-2000279-s005.xlsx-List_of_DAPs-Unnamed_25
Genes (790): ABCA12, ABTB2, ACD, ACHE, ACVR1B, ADAM10, ADH4, ADI1, ADIPOR1, ADIPOR2, AEBP2, AFP, AGMO, AGT, AKAP1, AKAP11, ALAS1, ALDH3B1, ALKBH7, AMN, AMZ2, ANAPC1, ANAPC2, ANAPC5, ANKMY2, ANKRD46, ANKRD52, AP3S2, APBB2, APLP2, APOA1, APOA2, APOB, APOBEC3B, APOC3, APOE, APOH, APOL2, APP, ARHGDIG, ARHGEF26, ARPP19, AS3MT, ASGR2, ASNS, ASTE1, ATAD2, ATAT1, ATF7IP, ATP5PF, ATP6AP2, ATRAID, ATRN, ATXN7L3B, BAZ1B, BCL7A, BGN, BICC1, BNIP3L, BOD1, BOLA1, BRAT1, BTD, BTF3, BTNL8, BUB1B, C12orf57, C12orf75, C14orf119, C1orf122, C2orf68, C4BPB, C8orf33, CALCOCO1, CALCOCO2, CAPRIN1, CASP2, CCDC12, CCDC137, CCDC61, CCL20, CCN1, CCND3, CD74, CDC123, CDC26, CDC42EP4, CDC45, CDCA5, CDK1, CDK2, CDK4, CDK5RAP1, CDK5RAP2, CDK6, CDT1, CEBPA, CEBPG, CEP41, CEP76, CETN2, CETN3, CFAP298, CFB, CHAF1B, CHCHD2, CHD8, CHEK1, CHPF, CHST14, CHTF18, CHURC1, CKS1B, CKS2, CLDN4, CLPTM1, CLPX, CLSTN1, CLU, CMC2, CMIP, CNNM3, CNTNAP2, COA6, COL12A1, COL6A1, COMMD4, COMMD8, COPRS, COQ10B, COX14, COX15, COX16, COX17, COX5A, COX6B1, COX7A2L, COXFA4, CPA2, CPNE7, CRADD, CRIPT, CRLF3, CRYAB, CSDE1, CST3, CTDSPL2, CTSA, CTSH, CTU2, CUL7, CXXC5, CYBA, CYP3A5, CYP51A1, DAG1, DBI, DCAF13, DCAF7, DCDC2, DCTPP1, DDR1, DDX28, DDX41, DDX52, DDX56, DEF8, DESI1, DGCR2, DGKQ, DHX37, DKK1, DMD, DNA2, DNAJC15, DNAJC22, DNAJC7, DNASE1, DNLZ, DNMT1, DROSHA, DUS1L, DUS3L, DUT, EAPP, ECD, EDF1, EIF4B, EIF4ENIF1, ELAC2, ELF1, ELF3, ELP4, EMG1, ENDOG, ENPP5, ENSA, ENTPD4, EPHA1, EPHA2, EPHB2, EPSTI1, ERAL1, ERBB2, ERBB3, ERVMER34-1, ETNK1, F10, FADS1, FAM111B, FAM32A, FAR1, FASTKD2, FASTKD4, FAT1, FAU, FBLN1, FBXO3, FBXW11, FCF1, FCGBP, FDFT1, FEM1B, FGD3, FGFR3, FGFR4, FKBP10, FLCN, FLVCR1, FN1, FOSL2, FOXA1, FOXO3, FOXP1, FOXP4, FOXRED2, FRA10AC1, FRAS1, FRMPD1, FTSJ1, G3BP1, GABARAPL2, GABPB1, GATA6, GBP1, GCNT1, GCNT3, GDF15, GGA2, GGCX, GGNBP2, GID8, GIGYF1, GINS2, GINS4, GJB1, GLA, GMNN, GNL3L, GNPTG, GPATCH4, GPC1, GPC3, GPN1, GRN, GRSF1, GTF2IRD1, HAT1, HAUS1, HAUS4, HAVCR1, HCCS, HDAC7, HEATR3, HELLS, HELZ2, HERC5, HGSNAT, HIRIP3, HKDC1, HLTF, HMGCS1, HMMR, HMOX1, HNF4A, HOXA13, HPGD, HPN, HS6ST2, HSBP1, HSPB1, HTRA1, ICAM1, IFI6, IFIH1, IFIT1, IFIT2, IFIT3, IFT25, IGF2, IGF2R, IL10RB, IL6ST, IMPDH2, INO80C, INTS7, INTS9, IPMK, IPO8, IRF9, ISG15, ISG20, ITGB6, ITM2B, ITM2C, JAK1, KANK2, KAT6A, KAT7, KATNB1, KDM3A, KDM3B, KDM5C, KIAA1143, KIF11, KIF20B, KIF23, KIFC1, KLF16, KLF5, KLHL13, KNG1, KPNA2, LAMA3, LAMC1, LAMTOR5, LAPTM4A, LARP4, LGALS9, LIG1, LIPC, LLPH, LONP2, LRP1, LRP11, LRP2, LRPPRC, LRRC42, LSM14B, LSR, LTBR, LTV1, LYRM7, MAD2L1, MAFF, MAGED1, MAGED2, MARCKSL1, MBD3, MBP, MCFD2, MCM2, MCM3, MCM4, MCM5, MCM6, MCM7, MCMBP, MDK, MEA1, MED29, MED9, MEP1A, MET, METTL13, METTL2B, MGRN1, MITD1, MKI67, MLF2, MLH1, MORF4L1, MORF4L2, MPG, MPHOSPH6, MPP1, MPZL1, MRFAP1, MRPL34, MSH2, MSH6, MSR1, MTA3, MTG1, MTHFD2, MTO1, MTR, MYO19, MZT1, MZT2A, MZT2B, N4BP1, NAA40, NACA, NACAD, NADK, NAF1, NAPEPLD, NARF, NAT8, NBR1, NCAPD2, NCAPG, NCAPG2, NCAPH, NCAPH2, NDFIP1, NDFIP2, NDUFA11, NDUFA3, NDUFA6, NDUFB10, NDUFB6, NDUFC1, NEU1, NFATC2IP, NHSL1, NMNAT1, NMRAL1, NOA1, NOL7, NOLC1, NOP14, NOS2, NOSIP, NOVA2, NPAT, NPC2, NQO1, NR2F2, NR2F6, NRCAM, NSMCE1, NT5DC2, NUFIP1, NUSAP1, OAS1, OAS2, OAS3, OGFOD1, ORAI1, ORC4, ORC6, ORMDL2, OS9, OXA1L, PAAF1, PAIP2, PANK3, PARP12, PARP14, PARP9, PARVB, PBK, PCMTD1, PCNA, PCSK9, PCYT1B, PDCD2, PDCD4, PDCL3, PDP2, PDX1, PEA15, PEG10, PET100, PET117, PEX13, PGAP6, PHAF1, PHF21B, PHLDA1, PHLDA2, PIAS4, PIK3AP1, PIN4, PKIB, PLA2G2A, PLD3, PLEKHB2, PLEKHG4, PLEKHG6, PLOD1, PLOD2, PLSCR1, PLTP, PML, PMM1, PMS1, POLA1, POLD1, POLD2, POLD3, POLE, POLE4, POLR1A, POLR1F, POLR2I, POLR2J, POLR2K, POLR2M, POLRMT, POMP, POP7, PPIC, PPIL2, PPP1R14A, PPP2R1B, PREPL, PRIM1, PRIM2, PRKAR1B, PRKCQ, PRNP, PRORP, PROS1, PRR15L, PRRC2B, PRRC2C, PSAP, PSAPL1, PSAT1, PSMB9, PSME3, PSME3IP1, PTCD1, PTK2B, PTK7, PTMA, PTOV1, PTPN18, PTPRF, PTPRK, PTPRU, PUM1, PUM2, PUS7L, PWWP2A, RAB40C, RABL2B, RB1, RBBP4, RBBP8NL, RBIS, RBM3, RBM34, RBM4, RBM4B, RBP4, REEP1, RETSAT, RFC1, RHOB, RIF1, RIGI, RIOK2, RNASEH2A, RNASEH2B, RNASEH2C, RND3, RNF128, RNF181, RNF213, RNF216, ROBO1, RPF1, RPL36A, RPS19BP1, RPS6KA4, RPUSD3, RPUSD4, RRM1, RRM2, RRP36, RRP7A, RTF2, RXRA, SAMHD1, SATB2, SCAPER, SCD, SCOC, SDC1, SDC2, SDF4, SEMA4B, SERF2, SERINC1, SERINC3, SERINC5, SERPINA1, SERPINA6, SERPINE1, SETX, SF3B5, SFT2D1, SGCE, SHARPIN, SIL1, SIRPA, SKP2, SLBP, SLC12A2, SLC1A4, SLC29A1, SLC39A1, SLC39A5, SLC3A1, SLC43A2, SLC46A1, SLC4A1AP, SLC4A2, SLC7A1, SLC7A2, SLC9A6, SLCO2B1, SLPI, SLX9, SMAD5, SMARCC1, SMC2, SMC4, SMC5, SNUPN, SNX17, SORL1, SORT1, SP110, SPAG5, SPINK1, SPINT1, SPINT2, SPPL2B, SPTBN2, SPTLC3, SQLE, SRPK1, SSNA1, ST14, ST6GAL1, STARD7, STAT3, STEAP1, STEAP2, STEAP3, STEEP1, STK17B, STMN1, SUPT7L, SUZ12, SYBU, SYF2, TACC3, TAF6L, TAF9B, TAP1, TAP2, TAX1BP1, TCEAL1, TCEAL4, TCF25, TELO2, TEX264, TFAP4, TFDP1, TFEC, TFF2, TFRC, THEM4, TIGD3, TIMCC, TIMELESS, TIMM23, TIMM8A, TIMM8B, TIMMDC1, TIMP2, TIPIN, TK1, TLR2, TMBIM6, TMCO6, TMEM127, TMEM130, TMEM131, TMEM176A, TMEM176B, TMEM185B, TMEM200A, TMEM237, TMEM248, TMEM59, TMPRSS4, TNFSF10, TOE1, TONSL, TOP2A, TOP3A, TOPBP1, TOR1AIP2, TP53BP2, TPP1, TPX2, TRAPPC2L, TRAPPC6A, TRIM15, TRIM22, TRIM24, TRIM27, TRMT1L, TRO, TRPC4AP, TRUB1, TRUB2, TSC22D1, TSEN34, TSPYL1, TSR1, TSR3, TTC4, TTF2, TTI1, TTR, TUBG1, TUBGCP2, TUBGCP4, TXLNA, TXNDC15, TYK2, TYMS, TYRO3, TYSND1, UBAP2, UBAP2L, UBE2A, UBE2C, UBE2E1, UBE2S, UBE2T, UBE4B, UBL5, UBR7, UCK2, UGT8, UHRF1, UNG, UQCC5, URM1, USP27X, USP33, USP54, VMA22, VRK2, WDHD1, WDR6, WLS, WWP2, XRCC4, XTBD1, YBX1, YME1L1, YTHDC2, YTHDF2, YTHDF3, ZBTB40, ZFAND2B, ZFAND6, ZGPAT, ZKSCAN1, ZNF148, ZNF428, ZNF493, ZNF500, ZNF552, ZNF706, ZNF740, ZNFX1, ZNHIT1, ZNHIT3, ZWINT

Column: PMIC-21-2000279-s005.xlsx-List_of_DAPs-Unnamed_27
Genes (282): AARS1, AASDHPPT, ABCB11, ABCF1, ACLY, ACTN2, AFG2B, ALDH18A1, ALDH7A1, ALDOB, ALG5, ANKHD1, ARFGEF2, ARL6IP6, ARMCX3, ASCC3, ATG9A, ATP1B1, ATP2A3, ATP5F1C, ATP5PB, ATP5PD, ATP5PO, ATR, BICD1, BLM, BTAF1, CAMSAP1, CAND1, CANX, CARM1, CAVIN1, CCDC186, CCDC22, CCDC86, CDK12, CDK4, CEP131, CEP135, CEP250, CHD3, CHPF2, CKB, CLCC1, CLIP1, CMAS, CNBP, CNNM3, CNTRL, COG4, COPB1, COX4I1, COX5A, COX5B, CPD, CRKL, CSE1L, CTCF, DCAF1, DCTN1, DCTN2, DDX60, DIS3, DNAJB4, DNAJB5, DNAJC11, DNAJC7, DPY19L2, EDC4, EDEM3, EIF2B1, EIF2S2, EIF4H, ELAVL1, ELOA, ERC1, ERLEC1, ERLIN2, ERO1A, ERP44, EXOC4, EXOC5, EXOC6, EXOC7, FAF2, FAM120A, FANCI, FKBP10, FMR1, FOXK1, FUCA2, FXR1, FXR2, FYCO1, G3BP1, G3BP2, GALK1, GALNT2, GCN1, GIGYF2, GLT8D1, GLYR1, GOLGA3, GOLGA5, GOLGB1, GSPT2, GTF2F2, HECTD1, HERC1, HGH1, HK3, HMOX1, HMOX2, HNRNPA3, HNRNPDL, HNRNPUL2, HS6ST3, HSPA4, HSPA4L, HTT, HYOU1, IDH3B, IGF2BP2, IMMT, IPO11, ITPR2, ITPR3, KIF2B, KIF5B, KIF7, KIT, LLPH, LMAN2L, LMNB1, LUZP1, MACROH2A2, MAN1A1, MCUB, MGAT1, MGAT2, MIA3, MID2, MKRN2, MOV10L1, MRM3, MSH6, MTCH2, MTHFD1, MYCBP2, MYO18A, NCF2, NDE1, NDEL1, NDST1, NDUFS1, NIN, NKRF, NKTR, NMD3, NUP133, NUP155, NUP214, NUP85, NXF1, OSGEP, P3H3, P4HB, PCM1, PCMT1, PCNT, PCYT1B, PDIA4, PDIA6, PELO, PGK2, PHB1, PHB2, PIBF1, PLOD1, PLOD2, POLD1, POLR1B, PPIB, PPIG, PPP2R2C, PRDX4, PRDX5, PRKCSH, PROCR, PSMC4, PTCD3, PTPRD, PUM3, RAB13, RAB14, RABEP1, RAD23A, RAE1, RANBP6, RAP1GDS1, RARS2, RBMXL3, RCHY1, REEP5, REXO4, RFWD3, RNF20, RNF40, RNH1, RPAP1, RPN2, RUFY1, RUFY3, SEL1L, SERPINB6, SERPINH1, SH3GL3, SIGMAR1, SIKE1, SIL1, SIRT5, SLC1A5, SNX5, SPART, SPCS2, SPTLC1, SRPK3, SRPRA, STIM1, STOML2, STUB1, SUMF2, SURF4, TAF2, TANK, TARS2, TBC1D1, TBC1D15, TBC1D9, TBK1, TBL2, TES, TFB1M, TIMELESS, TK1, TMEM131, TMEM43, TMUB1, TOM1, TPR, TRAF2, TRIM59, TRIP6, TRMT2A, TTC13, TTC17, TXLNA, TXNDC11, TXNDC16, TXNDC5, UBE2J1, UBTF, UCHL5, UGGT1, UGGT2, UGT8, UMPS, URB1, URB2, UTP20, VDAC1, VDAC2, VDAC3, VPS39, XPC, XPO1, XPO4, XPO5, XPOT, ZC3H15, ZFR, ZYX
